Paper: PMC8060297
Gene lists read by software from the paper's tables and supplementary files (Rummagene). Names were converted to human gene symbols, whatever the organism studied; row order is not kept.

Column: 41598_2021_88101_MOESM6_ESM.xlsx-Sheet1-Factors
Caption: Supplementary Information 6
Genes (5): EXT1 EXT2 NDST1 NDST2 PTPRC
